Paper: PMC9674149
Gene lists read by software from the paper's tables and supplementary files (Rummagene). Names were converted to human gene symbols, whatever the organism studied; row order is not kept.

Column: pone.0277832.s005.xlsx-name-name2; pone.0277832.s005.xlsx-type-gene; pone.0277832.s006.xlsx-mRNA-mRNA
Caption: circRNA-miRNA-mRNA networks date.(XLSX)  Click here for additional data file
Genes (233): ABHD17C, ADORA2B, ADSS2, AGMAT, AK2, ALDOA, ALG8, ALG9, ANGEL1, ANGPT4, ANKS1A, ANKS4B, AP1G1, API5, APPBP2, ARL6IP1, BBC3, BLOC1S2, BMAL1, BTG1, BTG2, BTNL3, BUB3, CACNG8, CCNK, CDC23, CDC73, CDK6, CDKN1B, CFDP1, CHRNB1, CLDN18, COL10A1, COL3A1, COL4A1, COL5A2, COMMD2, CSRP2, CTNNB1, CTNND1, CYP1B1, DACH1, DAZAP2, DCAF7, DDT, DSTYK, EFHD2, ELOVL1, EMILIN3, EN2, ENPP2, FAM177A1, FAM234A, FBN1, FBXO46, FNDC3A, FOXJ3, FOXO3, FOXP1, FRS2, FUS, GALNT10, GIGYF1, GNAQ, GNG13, GNL3L, GNPNAT1, GSE1, GXYLT2, H2AZ1, HEYL, HIC2, HIF1A, HLA-A, HLA-C, HMGN1, HOXA10, HSP90B1, ID2, ID4, IKZF3, IL17REL, IRGQ, ISG20L2, ISOC2, ITSN2, KCNK5, KHSRP, KLF6, KLHDC3, KRAS, LAYN, LFNG, LIFR, LIX1L, LMBR1L, LONRF1, LOX, LRATD2, LRIF1, LRPAP1, LSM11, LUC7L2, LYRM4, MAP1B, MAP3K5, MAVS, MCL1, MDM4, MEX3A, MIDEAS, MIER3, MITF, MKLN1, MKNK2, MORF4L1, MORF4L2, MRPS14, MYCN, NASP, NDUFC2-KCTD14, NECAP1, NF2, NIPAL3, NLK, NOLC1, NPTN, NR2F2, NR3C1, NR4A2, NRAS, NSD1, NUP133, OPA3, ORAI2, OTUD4, PANK1, PDIA5, PEG10, PERP, PEX2, PGPEP1, PIP5K1A, PKNOX2, PLA2G2D, PLAG1, PNRC2, POLR2D, PPIF, PPIL6, PPM1D, PPP1R12A, PSMF1, PSPC1, PTK6, PTP4A1, PXMP4, RAB11FIP4, RAB14, RAB22A, RAET1E, RBBP5, RBM12B, RBPJL, RGPD4, RNF125, RNF138, RORA, RPS3, RREB1, RUNX1, SACK1F, SH3GLB1, SHPK, SIRT1, SLC25A25, SLC25A44, SLC2A12, SLC36A1, SLC7A11, SLC7A2, SMAD4, SMIM13, SMYD1, SNAP23, SNRNP27, SOD2, SON, SPATA13, SPRED1, SPTY2D1, SRCIN1, SRPX2, STIM1, STK4, STMN1, SUCO, SURF4, TARDBP, TBC1D24, TBL1XR1, TCF7L2, TECPR2, TGFBR3, TLCD2, TMED2, TMEM86A, TMTC3, TNPO1, TNRC6B, TOR2A, TRPS1, TSTD2, UBE2D1, UBE2Z, UBN2, UGCG, USP25, USP46, VHL, VPS4A, XRCC2, ZBTB18, ZBTB20, ZBTB44, ZER1, ZFHX3, ZFP36, ZKSCAN2, ZNF106, ZNF134, ZNF43, ZNF800

Column: pone.0277832.s006.xlsx-cancer_pathways-Pathways_in_cancer
Caption: GO and KEGG enrichment analysis data.(XLSX)  Click here for additional data file
Genes (18): BBC3, CDK6, CDKN1B, COL4A1, CTNNB1, GNAQ, GNG13, HEYL, HIF1A, HSP90B1, KRAS, MITF, NRAS, RUNX1, SMAD4, STK4, TCF7L2, VHL

Column: pone.0277832.s006.xlsx-cancer_pathways-Colorectal_cancer
Caption: GO and KEGG enrichment analysis data.(XLSX)  Click here for additional data file
Genes (6): BBC3, CTNNB1, KRAS, NRAS, SMAD4, TCF7L2

Column: pone.0277832.s006.xlsx-cancer_pathways-Endometrial_cancer
Caption: GO and KEGG enrichment analysis data.(XLSX)  Click here for additional data file
Genes (5): CTNNB1, FOXO3, KRAS, NRAS, TCF7L2

Column: pone.0277832.s006.xlsx-cancer_pathways-Prostate_cancer
Caption: GO and KEGG enrichment analysis data.(XLSX)  Click here for additional data file
Genes (6): CDKN1B, CTNNB1, HSP90B1, KRAS, NRAS, TCF7L2

Column: pone.0277832.s004.xlsx-mRNA-miRTarBase
Caption: Intersection of mRNAs.(XLSX)  Click here for additional data file
Genes (1470): A1BG, AADAC, ABCF1, ABCF3, ABHD12, ABHD14A-ACY1, ABHD15, ABHD17B, ABHD17C, ABHD5, ABRAXAS1, ACAD8, ACAP2, ACBD3, ACBD7, ACLY, ACOT2, ACSBG1, ACTB, ACTG1, ACTR1A, ACY1, ADAMTS17, ADAMTS4, ADD1, ADORA2B, ADRM1, ADSS2, AEN, AGAP9, AGBL5, AGMAT, AGO1, AGXT2, AHCYL2, AHNAK, AHR, AK2, AK4, AKAP6, AKAP8, AKIRIN1, AKNA, AKR7A2, ALDH1B1, ALDOA, ALG10B, ALG14, ALG8, ALG9, ALOX15, AMD1, ANGEL1, ANGPT4, ANKEF1, ANKFY1, ANKRD40, ANKRD42, ANKRD62, ANKS1A, ANKS4B, ANP32B, ANP32E, ANXA2, AP1B1, AP1G1, AP1S3, AP3B2, APAF1, API5, APOC3, APOL6, APOLD1, APPBP2, AQP6, AQR, ARHGAP11A, ARHGAP39, ARIH1, ARL10, ARL14EP, ARL3, ARL5B, ARL6IP1, ARL8B, ARSA, ARSK, ART4, AS3MT, ASXL2, ATF3, ATF7IP, ATL2, ATP13A4, ATP5MC1, ATP6V0A2, ATP6V0D2, ATP6V1F, ATP8B3, ATXN7L3B, AVL9, AXIN1, BACE2, BACH2, BAG2, BAZ2A, BAZ2B, BBC3, BBS5, BCAS4, BCL2L2, BICD2, BICDL1, BLOC1S2, BLOC1S3, BMAL1, BMP3, BMP8A, BPNT1, BRD2, BRI3BP, BRIX1, BRMS1L, BROX, BTF3L4, BTG1, BTG2, BTG3, BTNL3, BUB1, BUB3, BZW1, C3, C5AR2, CA6, CACNG8, CACYBP, CALHM5, CALR, CAMLG, CARD8, CASP8, CASTOR2, CBFA2T2, CBS, CBY3, CCDC120, CCDC38, CCDC68, CCDC77, CCL22, CCN1, CCND1, CCND2, CCNG1, CCNK, CCNL2, CCR4, CCS, CCT4, CD164, CD274, CD300LG, CD36, CD4, CD81, CDC23, CDC25A, CDC27, CDC5L, CDC73, CDCA7, CDCP1, CDH6, CDK19, CDK2, CDK3, CDK6, CDKAL1, CDKN1A, CDKN1B, CELF1, CEND1, CENPL, CENPM, CENPN, CEP162, CEP97, CERK, CERS1, CFDP1, CHAC1, CHAF1B, CHEK2, CHMP1B, CHORDC1, CHRFAM7A, CHRNB1, CHST6, CILK1, CKAP4, CLCC1, CLCN7, CLDN18, CLIC4, CLK4, CLOCK, CLPB, CLPP, CLSPN, CNBP, CNGA2, CNNM4, CNR2, CNTN4, COA4, COL10A1, COL18A1, COL23A1, COL3A1, COL4A1, COL4A2, COL5A2, COLEC10, COLEC12, COMMD2, COX18, COX19, COX6B1, COX7A2L, CPA4, CPE, CPM, CPS1, CRCP, CREB5, CREBRF, CREBZF, CRIPT, CRISPLD2, CRK, CRKL, CRLF3, CRY2, CSGALNACT1, CSRP1, CSRP2, CSTF1, CTDSP2, CTDSPL, CTNNA1, CTNNB1, CTNNBL1, CTNND1, CTPS2, CXCL10, CXorf38, CYCS, CYP1B1, CYP20A1, CYP2C19, CYP8B1, DACH1, DAND5, DARS1, DARS2, DAZAP1, DAZAP2, DCAF7, DCP2, DCPS, DCTN5, DCTN6, DCX, DDT, DDX19B, DEF8, DEFB105A, DEFB105B, DENND6A, DENR, DFFB, DGCR6L, DHODH, DIP2A, DLX4, DMKN, DMPK, DMWD, DNA2, DNAAF2, DNAH9, DNAJB9, DNAJC28, DNAL1, DNALI1, DNM2, DOCK7, DPH3, DPP8, DR1, DSTYK, DTD2, DTX3L, DUSP19, DYNC2LI1, DYRK3, E2F3, EEF1A1, EEF2, EFHD2, EFNA5, EGF, EHD4, EHHADH, EIF1AX, EIF2AK2, EIF2S3, EIF3F, EIF3H, EIF3I, EIF3L, EIF4A1, EIF4A3, EIF4EBP1, EIF5A2, ELAVL2, ELF5, ELL, ELOC, ELOVL1, ELOVL6, ELP6, EMB, EMC1, EMILIN2, EMILIN3, EMP1, EMP2, EN2, ENAH, ENPP2, ENTPD1, ENTPD5, ERC1, ERGIC2, ERN1, ESF1, EVC, EVI5, EVI5L, EXOC8, EXOSC2, EXOSC6, EZH2, F2RL2, F8A2, F8A3, FAAH, FADS1, FAHD1, FAM177A1, FAM217B, FAM234B, FAM3C, FASN, FAT3, FBN1, FBXO45, FBXO46, FBXW2, FBXW7, FBXW8, FCGR2A, FHIT, FHL2, FHOD3, FKBP14, FKBP5, FKBP9, FLVCR1, FNDC3A, FNIP1, FOSL2, FOXJ3, FOXO3, FOXP1, FRMD8, FRRS1, FRRS1L, FRS2, FUS, FUT1, FUT2, FUT9, GABPB1, GALNT10, GAPDH, GAPVD1, GCC1, GDE1, GDPGP1, GEMIN4, GEMIN5, GGCX, GHITM, GIGYF1, GINS4, GK5, GLRX2, GLUL, GM2A, GMEB1, GMPR, GNAQ, GNE, GNG13, GNG3, GNG4, GNL3, GNL3L, GNPNAT1, GNS, GOLGA4, GOSR1, GPAM, GPATCH2L, GPC5, GPIHBP1, GPKOW, GPR137C, GPR153, GPR156, GPR183, GPR75, GPRC5B, GRAMD4, GRIN2B, GRK2, GRK3, GRSF1, GSE1, GSR, GSTCD, GTF2IRD2, GTPBP1, GTPBP10, GUCA1B, GUF1, GXYLT2, H2AC11, H2AC13, H2AC18, H2AC19, H2AZ1, H2BC15, H3C15, H4C14, H4C15, HACD2, HACE1, HASPIN, HAT1, HAUS3, HDDC2, HEATR5A, HERPUD2, HEXA, HEYL, HIC2, HIF1A, HINFP, HJURP, HLA-A, HLA-C, HM13, HMGB1, HMGCS1, HMGN1, HMGN5, HMX3, HNRNPA1, HNRNPH3, HOOK3, HOXA10, HOXA11, HOXA13, HOXA9, HOXB3, HOXD11, HOXD13, HRH1, HRH4, HRK, HS6ST3, HSCB, HSD3B7, HSP90B1, HSPA4L, HUS1, HUWE1, HYCC2, HYLS1, IAH1, IBA57, ICA1L, ICOSLG, ID2, ID3, ID4, IDE, IFNAR1, IFNAR2, IFNLR1, IGDCC4, IGF1, IGFBP5, IKBKG, IKZF3, IL17REL, IL6ST, ILDR1, INKA2, INSIG1, INSYN2B, INTS1, INTS7, IPCEF1, IPO9, IRAK1BP1, IRAK4, IREB2, IRGQ, IRS1, ISCA1, ISCA2, ISG20L2, ISOC2, ITGA3, ITSN2, IVD, JAML, JMJD4, KCNE4, KCNK5, KCNK6, KCTD12, KCTD21, KDELR1, KHSRP, KIAA1210, KIAA1328, KIAA1549, KIAA1586, KIAA1958, KIF1C, KIF2C, KIF6, KLF2, KLHDC3, KLHL15, KLHL23, KLHL25, KLHL27, KLHL9, KLLN, KNL1, KNSTRN, KRAS, KREMEN1, KRR1, KRTAP13-2, L1TD1, LACTB, LANCL3, LARS1, LAX1, LAYN, LCOR, LDHA, LETM1, LFNG, LHPP, LIFR, LIMD1, LIN54, LIN7C, LIN9, LIPC, LIX1L, LLGL1, LLPH, LMBR1L, LMLN, LMOD3, LMTK2, LONRF1, LOX, LPL, LRATD2, LRIF1, LRIG2, LRPAP1, LRRC47, LRRC55, LRRC58, LSG1, LSM11, LUC7L2, LY6G5B, LYPLA1, LYRM4, LYZ, MACC1, MAFK, MAGI3, MAK, MAML1, MAMLD1, MANEA, MANSC1, MAP1B, MAP3K5, MAP3K9, MAP4K2, MAPK1, MAPK1IP1L, MAPKAPK5, MARVELD2, MAT2A, MAVS, MBL2, MBTPS1, MCCC2, MCF2L2, MCL1, MCM8, MCTS1, MCUR1, MDM2, MDM4, MED13, MED16, MED28, MED30, MET, METTL13, METTL2B, METTL8, MEX3A, MFSD12, MGAM, MGAT5, MGMT, MICA, MICOS10, MIDEAS, MIER3, MIGA1, MIGA2, MINDY1, MINDY2, MIOX, MITF, MKLN1, MKNK2, MLH1, MLLT1, MLLT6, MMAB, MMGT1, MMP2, MOB3A, MORF4L1, MORF4L2, MPHOSPH8, MPLKIP, MPV17L, MRE11, MRI1, MRPL12, MRPS10, MRPS14, MRPS15, MRPS16, MRPS17, MRPS21, MRPS30, MSANTD2, MSANTD4, MSL2, MSRB3, MTA1, MTA2, MTFMT, MTMR10, MTMR7, MTX3, MUC20, MUC21, MXD1, MXI1, MYADM, MYCN, MYH9, MYLIP, MYNN, MYO5A, MYPN, NAA20, NACC1, NAP1L4, NASP, NAT10, NCAPD2, NCAPG2, NCBP2, NDRG3, NDST3, NDUFA10, NDUFA7, NDUFB5, NDUFC2, NDUFC2-KCTD14, NDUFS5, NDUFV3, NECAB3, NECAP1, NECTIN1, NEDD4L, NEGR1, NEK8, NEK9, NEU3, NF2, NFATC2IP, NFIC, NHLRC2, NIP7, NIPA2, NIPAL3, NKAP, NKRF, NKX2-2, NLK, NLRC3, NLRP2, NLRP9, NME4, NMUR1, NOLC1, NOM1, NOP14, NOTCH3, NOTO, NPAP1, NPFFR1, NPR1, NPTN, NPTXR, NPY4R, NR1D2, NR2F2, NR2F6, NR3C1, NR4A2, NRAS, NRBP1, NRGN, NRXN3, NSD1, NT5C2, NTMT1, NUCB1, NUDT19, NUDT21, NUDT3, NUFIP2, NUP133, NUP205, NUP42, NUP85, NWD1, NXPH3, OGFRL1, OGT, OIP5, OLFML2A, OLR1, ONECUT3, OPA3, OR51E2, ORAI2, ORC1, ORMDL2, OSBPL10, OSBPL3, OSMR, OTUD4, OTUD7B, P2RX3, P3H1, P3H4, PACS1, PACS2, PAG1, PAICS, PAIP2, PAK1IP1, PANK1, PANK3, PAPOLA, PAQR7, PARD3, PARD6B, PARP1, PARP2, PATJ, PAWR, PAX5, PCDHA6, PCDHB11, PCLAF, PCSK1, PCSK9, PDCL3, PDE11A, PDE12, PDE4C, PDF, PDGFRB, PDHX, PDIA5, PDP2, PDPN, PEAK1, PEBP1, PEG10, PER2, PERP, PEX10, PEX11A, PEX2, PFAS, PGAM5, PGM3, PGPEP1, PGRMC1, PHACTR4, PHAX, PHF20, PHF20L1, PHF7, PHKA1, PHLDA3, PHYKPL, PIGO, PIGR, PIGS, PIP5K1A, PISD, PITRM1, PKNOX1, PKNOX2, PKP1, PLA2G2D, PLA2G4A, PLAAT3, PLAC8, PLAG1, PLAGL2, PLCE1, PLEC, PLEKHA1, PLEKHA3, PLEKHB2, PLEKHG2, PLEKHM2, PLIN3, PLXNA3, PLXND1, PMPCA, PNKD, PNRC2, POFUT1, POFUT2, POFUT3, POLR1D, POLR1E, POLR1G, POLR2D, POLR3A, POLR3D, POLR3K, POM121, PON1, POPDC1, POU2F3, PPDPF, PPEF2, PPIC, PPIF, PPIL4, PPIL6, PPM1D, PPM1F, PPM1L, PPP1R12A, PPP1R15B, PPP2R2B, PRELP, PRICKLE1, PRIM1, PRIM2, PRKAB1, PRKAR2A, PRKN, PROM2, PRORP, PROX2, PRPF4, PRRC2A, PRRG4, PRSS21, PRXL2C, PSD4, PSMB5, PSMC4, PSMD9, PSME4, PSMF1, PSPC1, PTEN, PTGR3, PTK6, PTMA, PTP4A1, PTPN14, PTPRJ, PTRH2, PURB, PXMP4, PYGO1, QDPR, QPRT, QRFPR, QTRT2, RAB11B, RAB11FIP4, RAB13, RAB14, RAB19, RAB21, RAB22A, RAB36, RAB3D, RAB42, RAB4A, RAB8A, RAB9A, RABAC1, RAD21, RAET1E, RAI1, RAP1B, RAP2B, RB1, RBBP5, RBM12B, RBM18, RBM23, RBM28, RBMS2, RBPJL, RCBTB1, RD3, REL, RELA, RESF1, RETSAT, RFC2, RFT1, RGPD4, RGS12, RGS6, RGS9BP, RHD, RHOBTB3, RNASEH2B, RNASEK, RNF11, RNF115, RNF125, RNF126, RNF135, RNF138, RNF144B, RNF152, RNF19B, RNF20, RNF213, RNF222, RNF4, RNF8, ROBO1, RORA, RPF2, RPL12, RPL13A, RPL23A, RPL28, RPL32, RPL35A, RPL4, RPL7A, RPL7L1, RPRD2, RPS15A, RPS16, RPS19, RPS27A, RPS3, RPS6KA1, RPS8, RPSA, RREB1, RRM1, RRM2, RRP36, RSBN1L, RSL1D1, RSRC1, RTL8C, RUBCN, RUFY2, RUNX1, RUSC2, S1PR2, SACK1C, SACK1F, SAR1A, SC5D, SCARF1, SCNM1, SCO1, SDHAF2, SDHD, SEC14L4, SEPHS1, SERAC1, SERBP1, SERPING1, SERPINH1, SETD1B, SF3A1, SFT2D3, SFTPB, SFXN1, SFXN4, SGO1, SGPL1, SGSM2, SH2B3, SH3D19, SH3GLB1, SHC3, SHE, SHOC2, SHOX, SIGLEC14, SIGMAR1, SIKE1, SINHCAF, SIPA1, SIRT1, SIX3, SIX4, SKIL, SLC10A6, SLC11A2, SLC15A1, SLC16A13, SLC16A4, SLC19A3, SLC23A1, SLC24A4, SLC25A16, SLC25A22, SLC25A25, SLC25A33, SLC25A44, SLC25A45, SLC26A2, SLC27A1, SLC29A4, SLC2A12, SLC2A3, SLC2A5, SLC30A10, SLC30A5, SLC30A6, SLC33A1, SLC35E2B, SLC35E3, SLC35F1, SLC35F6, SLC36A1, SLC36A2, SLC38A7, SLC4A2, SLC60A1, SLC60A2, SLC6A1, SLC6A17, SLC7A11, SLC7A2, SLC9A7, SLFN12L, SLFN13, SLITRK3, SLPI, SLX4IP, SMAD4, SMAD7, SMAD9, SMARCA5, SMARCD1, SMIM13, SMU1, SMURF2, SMYD1, SNAP23, SNAPC3, SNRNP25, SNRNP27, SNRNP48, SNRPD1, SNRPD3, SNX20, SNX27, SOAT1, SOCS6, SOD2, SON, SP110, SPARC, SPAST, SPATA13, SPATA18, SPC24, SPIB, SPPL2A, SPPL3, SPRED1, SPRTN, SPRY1, SPRY4, SPRYD4, SPTBN2, SPTY2D1, SRCIN1, SRD5A1, SRGAP1, SRGN, SRP19, SRPX2, SRRM2, SRSF10, SRSF11, SRSF3, SRSF7, SSH2, SSH3, ST13, STAG1, STARD10, STAT2, STAU1, STC2, STIM1, STK17B, STK25, STK4, STK40, STMN1, STON2, STRIP2, STRN3, STX4, STX6, STX7, SUCO, SULT1B1, SUMF2, SUMO2, SUN2, SURF4, SUSD5, SYAP1, SYNGR2, SYNJ2BP, SYT15, TAB3, TACC3, TACO1, TACR2, TAF1D, TAF8, TANGO2, TAOK1, TARDBP, TASOR, TBC1D13, TBC1D15, TBC1D19, TBC1D24, TBC1D9B, TBCCD1, TBL1XR1, TBL2, TBPL1, TBX20, TBXA2R, TCEA3, TCERG1, TCF23, TCF7L2, TECPR2, TENT4B, TENT5B, TERF1, TERF2, TERT, TES, TFDP2, TFPI, TGFBR3, TGOLN2, THAP1, TIAL1, TIAM1, TIGD2, TIMCC, TIMM10B, TIMM8A, TIPIN, TLCD2, TLCD3A, TLE3, TMBIM6, TMCO1, TMCO5A, TMED10, TMED2, TMED4, TMEM119, TMEM127, TMEM134, TMEM145, TMEM184C, TMEM196, TMEM209, TMEM216, TMEM239, TMEM245, TMEM254, TMEM59, TMEM63A, TMEM65, TMEM67, TMEM86A, TMEM91, TMOD3, TMPPE, TMPRSS6, TMSB4X, TMTC1, TMTC3, TNFRSF10B, TNFRSF13B, TNFRSF21, TNPO1, TNPO3, TNRC6B, TOGARAM2, TOMM40L, TOP2B, TOR1AIP1, TOR1B, TOR2A, TP53INP1, TPGS1, TPM3, TRAF1, TRAP1, TRAPPC2, TRAT1, TRIM37, TRIM65, TRIM72, TRIOBP, TRMT112, TRMT9B, TRPM7, TRPS1, TRUB2, TSHZ2, TSLIG1, TSPAN14, TSPYL1, TSTD2, TTC39B, TTPAL, TTR, TUFT1, TVP23C, TWF1, TXNDC16, TXNDC5, TYW5, UBC, UBE2D1, UBE2F, UBE2N, UBE2S, UBE2Z, UBN2, UBXN11, UBXN2A, UBXN7, UGCG, UGDH, UGGT1, UGT2B4, UMPS, UNC13D, UQCRQ, USF3, USP1, USP25, USP46, USP54, UTP15, UTP6, VASH1, VCL, VEGFC, VHL, VPS18, VPS26C, VPS4A, VPS52, VPS8, VWA2, VWA7, WASF2, WDPCP, WDR13, WDR77, WEE1, WFDC6, WNT9B, WSB1, XIAP, XRCC2, YIPF4, YOD1, YWHAZ, YY1, ZBTB18, ZBTB20, ZBTB38, ZBTB44, ZBTB7A, ZBTB8B, ZC3HAV1, ZDHHC18, ZER1, ZFAND4, ZFAND5, ZFHX3, ZFP14, ZFP30, ZFP36, ZFP62, ZFP69B, ZFP91, ZKSCAN2, ZMYM1, ZNF100, ZNF101, ZNF106, ZNF134, ZNF141, ZNF148, ZNF17, ZNF175, ZNF212, ZNF224, ZNF264, ZNF268, ZNF275, ZNF277, ZNF280B, ZNF284, ZNF292, ZNF317, ZNF331, ZNF383, ZNF384, ZNF395, ZNF410, ZNF417, ZNF43, ZNF431, ZNF436, ZNF439, ZNF451, ZNF460, ZNF485, ZNF490, ZNF500, ZNF527, ZNF543, ZNF554, ZNF555, ZNF556, ZNF566, ZNF581, ZNF583, ZNF584, ZNF585B, ZNF587, ZNF589, ZNF598, ZNF607, ZNF610, ZNF618, ZNF620, ZNF623, ZNF638, ZNF639, ZNF641, ZNF646, ZNF662, ZNF665, ZNF669, ZNF677, ZNF681, ZNF695, ZNF708, ZNF724, ZNF738, ZNF747, ZNF749, ZNF766, ZNF770, ZNF783, ZNF793, ZNF800, ZNF805, ZNF813, ZNF865, ZNF878, ZNF891, ZNF99, ZSWIM1, ZWINT, ZYG11A, ZYG11B
